Source: Rummagene, which extracts columns of genes from supplementary tables. Genes are given as human symbols even where the study used another organism, and not in the table's order.

Genes (8): DSE, ZSWIM6, DSCAML1, NT5DC1, TSPYL4, PCDHA9, MAP4K3, CADPS
Column: mmc1.pdf-4-Unnamed_3; mmc7.pdf-28-Unnamed_3

Genes (48): ZRSR2, GNB1, CEBPA, GNAS, WT1, KIT, KRAS, GATA1, FLT3, MPL, SMC1A, CBL, RAD21, TET2, RUNX1, IDH2, GATA2, CALR, IDH1, EZH2, STAG1, SF3B1, ETNK1, BRAF, ANKRD26, U2AF1, DNMT3A, NPM1, NRAS, ETV6, SMC3, BCOR, ASXL1, CSF3R, BCORL1, STAG2, PPM1D, TP53, PHF6, SRSF2, SETBP1, NF1, JAK2, PTPN11, CUX1, PRPF8, CSNK1A1, DDX41
Column: mmc1.pdf-15-GeneExons; mmc7.pdf-39-GeneExons

Genes (55): VIM, EMP3, PPDPF, ATP5MC3, PPP1R14B, APRT, COTL1, TMSB4X, RPS24, NME2, PRELID1, MIF, PLEKHA7, CCDC85B, BUD31, FCRLA, IRF2BP2, S100A6, TMEM258, SLC25A5, ATP5MJ, LCP1, RAC2, RABAC1, UQCRB, ARL6IP5, CCT3, ARPC5, RPL7, YWHAH, ELOB, CD63, RPS19, GAPDH, MYC, LY6E, SH3BGRL3, ENO1, PSMD8, IFITM2, DAD1, ACTB, GTF3A, RPL30, RPL8, ATP5MC1, RPLP0, COX6A1, ARF6, HSP90AB1, COX6C, ATP6V1F, CLIC1, PFN1, ACTG1
Column: mmc1.pdf-16-Gene; mmc7.pdf-40-Gene

Genes (58): GNG2, JUN, MNDA, RPL36A, ATP5F1D, RPL14, CHCHD2, SET, CFL1, EIF5A, RPS20, COX5B, SRP14, RAN, ATP5PF, FBL, SEC61B, POMP, SRGN, COX8A, SELENOH, SYNGR2, MYL12A, RPL23A, RPS5, RPS2, SSR4, ATP5PD, RPS4X, SNRPD2, RPL18A, LSP1, RPL7A, SOD1, UBALD2, ICAM3, SF3B6, EIF3G, NEDD8, PLEKHO1, RPL29, UBB, HLA-DPA1, HLA-DQA2, S100A10, GNAI2, HIGD2A, BRK1, DBI, NDUFB11, HSP90B1, SERF2, MAGOH, RPS18, PGK1, RPL4, RPS21, COX7A2
Column: mmc1.pdf-17-Gene; mmc7.pdf-41-Gene

Genes (6): NPM1, RPL12, ZNF706, OOEP, KRTCAP2, RPS26
Column: mmc1.pdf-18-Gene; mmc7.pdf-42-Gene

Genes (16): ANK2, ADAMTS17, HBA1, RIMS2, CFP, F5, GSN, KCNQ5, PPBP, THBS1, F13A1, CLU, CFD, ORM1, HBB, AIFM1
Column: mmc1.pdf-25-Gene; mmc7.pdf-49-Gene

Genes (23): TBKBP1, PTPRG, DMWD, CMIP, PLEKHA1, SMYD3, UBTD1, STK39, NPHP4, PRR22, SPATA4, HOOK2, PTPN14, ARHGAP23, SLC9A3, GRIN2D, AP5Z1, MYH15, POU6F2, CLIC6, GSTM5, H1-7, SLC45A4
Column: mmc1.pdf-27-UCSC_Gene_Name; mmc7.pdf-51-UCSC_Gene_Name

Genes (1295): SYT1, FGD2, TFEC, HJURP, PATJ, BFSP2, ETV5, IRF7, CTLA4, CISH, GSTP1, S100B, MAF, GABARAP, PGD, NCAM2, SORT1, S100A6, IL18RAP, RAB27B, GPC4, TAFA1, EPB41L2, LILRA6, PPP1R14B, CD3E, FABP5, LRRFIP1, TRPS1, TPX2, CDC6, COL19A1, PADI4, S100A11, LILRA1, CPED1, CSTB, SMC4, CD44, KHDRBS2, CTBP2, ADGRG1, ABCA1, NR4A2, RIN2, DAPP1, APMAP, PKIG, FHIT, HLA-DMB, HLA-DQA2, SOX4, MYBL1, LRMDA, DERL3, MS4A7, GRN, ACP5, UBE2R2, ID3, YBX1, RNLS, TMEM178B, WDFY2, AQP10, KLRC1, STAT1, ZYX, RGS18, IL12RB2, CD4, PPIB, S100A10, ATP6V1A, C1QB, PPP1R15A, SNX22, CUX2, NCOA4, CRX, MARCKS, NCAM1, CENPM, LDLRAD3, MGST1, MT2A, PRDM5, ITM2A, C9orf72, SSPN, CPVL, KIR2DL1, PMAIP1, CSF3R, RCAN3, ASPM, JSRP1, RP1L1, PRAM1, PLAC8, FCN1, LCP1, KLRG1, ARHGEF40, ORC6, LRRC73, C8G, CHODL, LILRB2, SMIM22, ZDHHC19, PSTPIP2, SLCO4C1, TIAM1, KIFC1, TAGLN2, MYC, ARMC7, GLUL, CD22, HBG1, ISG20, CST7, CD93, INSL6, TIMD4, CNTNAP2, CAMK4, MND1, LIMCH1, MAML3, WNT3, TTYH3, MACROD2, MT-ATP8, KYNU, SLC31A2, NAALADL2, SDK1, GZMH, LILRB4, HLA-DRA, MT1E, SEMA5A, PLA2G4A, NCR1, GREM2, GLDC, CD200, TTLL10, SLC11A1, CLSPN, PTMS, SNX30, RFX2, MAD2L1, IL2RA, ZNF385A, CNFN, COL4A3, FRMD4B, KDM1B, SORBS2, FGFBP2, MXD1, TRIM58, ATP8B4, ZFHX3, MBOAT2, LRRC4C, CENPP, RGCC, LDHB, PPP2R2B, CD302, NLRP3, SAA1, NRXN1, AKR1C3, EBF1, ACTN1, CALR, CD38, CD36, VCAN, HMMR, ZNF331, IFI27, CKS1B, FNIP2, FCRL6, DEPDC1B, CHI3L2, NCS1, JAM3, PAWR, TRPM1, PACSIN1, ZNF703, KCNK7, TMSB10, TMTC2, AGBL4, SLC40A1, CAV2, STARD13, VIM, PLBD1, GNG4, LGR4, SHROOM3, TROAP, WDFY3, PLXNA4, DRD4, EPS8, CDCA5, RNASE1, BASP1, LAP3, PRKD1, CTSD, SDC2, NRIP1, PZP, CD7, ADA2, FCHSD2, PLCL1, OSCAR, NCR3, MB21D2, GNB4, RBM20, CCR7, AURKB, MS4A6A, DAB1, PPP1R14A, HOXA7, CENPW, STMN1, CLVS1, FCGRT, FOS, GPM6A, GBP1, ARL4C, SULF2, CLNK, SH2D1B, NFATC1, CCL3, MACC1, IL7, IDO1, TNFRSF17, OXCT2, ANXA2, PKIB, PRKN, DLEU7, IL26, MTSS1, TTN, NPM1, LYZ, CD99, ADGRG3, IGF2BP2, TNFAIP3, JUN, HRK, SLCO3A1, MSANTD1, HMGN2, ARHGAP26, MAFB, HERPUD1, GNGT1, PRSS23, PIGR, MYADM, HEY2, S100A8, ACY3, RASGRF2, DENND1A, PAPSS2, LIMS1, LGALS9, HMGB2, HIP1, WWC2, ZNF106, SMOC2, EPHX4, HBA2, FLVCR2, NRCAM, DSE, NAAA, AKAP19, SLC13A4, RPS20, KIF2C, EGR1, SYN3, CCBE1, SKA1, NAP1L1, YBX3, ZFP36L2, PPP1R9A, ZFAT, DUT, CCR6, S100A12, FOXO3, TUBA1A, ETS1, LACTB, BATF3, ADTRP, YES1, HLA-DOB, CALHM1, SPON2, BIRC5, RPL22L1, PRKAR2B, CD19, IFNG, PRAG1, TUBA1B, SUB1, PLSCR1, RBBP8, NFKBIZ, RRM2, SH3BGRL3, MBNL1, PTPRCAP, PDGFD, CLIP2, KCNK6, MCM4, ITGA2B, PCSK1N, KRT86, HLA-DQA1, ANKRD9, CD300E, EGR2, SLC25A5, NCOA3, JAK2, TSPO, CD96, CCL5, MYBL2, RBFOX2, ADAM12, MOB3B, E2F1, ADGRE1, ZFP36, KLRD1, CYP7B1, CDCA7, PIF1, CCNE1, TRAT1, RNASE6, HMGB1, PLCB1, PLXNB2, CTSG, STXBP2, ID1, TREM1, GADD45G, ALOX5, GYPB, IFITM2, CDT1, FOXP1, BCL2A1, GADD45B, RAC2, CAVIN2, PRELID1, TIMP1, NIBAN1, ST6GALNAC3, MCTP2, CLEC4E, FANCC, TYMP, PTGDR, TXN, PKHD1L1, MAP3K8, PID1, RGL1, PCBP3, SLC22A15, FKBP11, DST, AGFG1, BCL11B, ATF3, KLF2, YWHAH, KIF15, SLC2A3, MED13L, TPRG1, CSNK2A3, HES4, AFF3, PARD3B, TRPA1, NYAP2, ADM, TNFRSF18, HSPA5, NEXMIF, TPTE2, CTSW, IRF4, HS3ST3A1, TMEM40, BRI3, TLE1, DAB2, CALM1, UBE2J1, MGAT4C, SLC38A11, KANK1, GEN1, APP, RGS7, FKBP5, RBM47, VEPH1, KIF21A, PCLAF, ESCO2, MYO1E, HDAC9, SNED1, CES1, C12orf57, LAMP5, FCER2, CKS2, CCDC50, INSR, ABCC3, CMC1, DLGAP1, MS4A1, RTN3, TBC1D8, SYNGR1, GAPT, CLDN11, PTPRG, LILRA2, KCNQ5, SAMD4A, RHOB, TP63, AIM2, GZMB, ANK2, ELFN2, CAPG, KLK1, BLK, SMPD3, MS4A4E, FLT3, MGAM, ZMIZ1, HRH2, RGS13, IL1B, CTNND1, RUBCNL, FCRL3, ZBTB16, STRBP, MX1, FCGR2A, CAMK2D, SYTL2, MPIG6B, LYL1, TLR4, EVI2A, DGKG, AIF1, BEX3, SLC2A9, ROR1, CHN1, AHR, CAV1, GCA, EFNA5, GUCY2C, PTGDS, SPC25, PRKCE, LEF1, ARID3A, GSTO1, TNFSF13B, NFIA, CYSLTR1, MYOF, CCSER1, BCL7A, APBA2, CD72, HIPK4, CD24, AREG, STIL, LAIR2, EMP3, RAB13, NFKBIA, CRIP1, SLC25A6, ANPEP, FUT7, DHFR, SLC7A7, GCM1, PECAM1, LY96, C5AR1, JAZF1, CREG1, CEBPB, CLIC1, ARPC1B, KLF10, BICC1, MEF2A, NME1, PAX2, CLEC7A, FCER1A, MYL6, VSTM2B, IRAK3, CCDC88A, SH3BP2, NRGN, MN1, NCOR2, EPB41L4A, NEIL1, MYO3B, CTSL, SVIL, VSIR, CHAD, TK1, SIRPB1, UBASH3B, COLQ, RHOBTB3, GPAT3, DNASE1L3, PRDM16, CORO2B, DUSP4, ADK, SELL, KCNH8, CA3, CD247, THEMIS, CERS6, DENND5B, LRP1B, EAF2, GINS2, PTK2, LSP1, LY86, TYROBP, CTSB, MCEMP1, SORCS3, FNDC3B, GZMA, RASD1, ATP6V1G3, TUBB1, PAX5, MYL9, IFIT2, EMILIN2, HLA-DPB1, CACNB4, L3MBTL4, COL6A2, NEGR1, GMPR, MCTP1, CSGALNACT1, FKBP1A, RTKN2, TXK, HSP90AB1, OGFRL1, CACNA2D3, BACH1, SRGAP1, TMEM156, CLC, ATP2B1, ARPC2, G0S2, ZC4H2, EDA, SCN3A, UBE2T, ZFP36L1, DNAH8, SESTD1, OSBP2, CKB, CTSS, GMNN, S100Z, CST3, SNX9, LST1, NCF2, SPIB, FGR, RAD51, RORB, GNLY, GZMK, CDO1, BTG2, SMC6, CADM1, SNCA, FRMPD3, CXCL13, HACD1, HMOX1, MPEG1, ITGB2, POU2AF1, BUB1, MYL12A, IFITM1, TCF7, MSR1, FCRLA, NAMPT, CATSPER1, PROC, GNG3, SPOCK3, SKA3, KLRC2, NELL2, HBQ1, TFPI2, ELAVL4, MAPKAPK3, SGCD, LDB2, NPC2, SCGB3A1, GGA2, KIF20A, ROR2, EPSTI1, CRTAM, POLQ, UBE2D1, LMNA, PRDX1, ASAH1, TSHR, GLCCI1, LGALSL, SEZ6L, RGS1, SCD5, SYK, SNX10, FFAR1, ISG15, SLC22A31, TUBB4B, EXT1, APOBEC3A, RASSF6, SPARC, SEL1L3, DNAJC5B, TNFRSF13B, ENKUR, DRD3, SPI1, ST8SIA6, LYST, DDIT4, CD79B, PSAP, JUNB, TLL2, ZFAND5, NEXN, DSCC1, SYT16, CD14, TOP2A, ADAM19, ITM2C, CLEC4C, P2RX5, NEFM, NEK2, PLEK, P2RX1, NCKAP5, CARD16, SAT1, PELI2, CTSZ, CDC42EP3, IL2RG, SGO1, PTTG1, DNAJB1, IL13RA1, CDCA3, NOTCH2, PDE4B, FILIP1L, CA2, GPRC5D, PTPRM, TYMS, TPM2, OSBPL10, MZB1, GRIK4, RASSF4, GPR183, PLK1, CDK14, MELK, PPM1F, THRB, TENT5C, CCNB2, ZNF80, SOX5, CD55, FGL2, GIMAP7, NPIPB6, JCHAIN, DENND5A, PDE4D, C19orf38, ZWINT, CD160, ADGRA3, IL22RA1, TCL1A, RNF130, APOD, CD79A, TM4SF19, SEC14L3, CORO1C, FOXP3, TCF4, IL32, SMCO4, HVCN1, ITGAX, PVALB, COL24A1, TNFSF10, TAFA2, ACVR2A, NOSIP, BAZ2B, CD9, PILRA, ACSM3, DOCK5, CYBB, LIMK2, GRIP1, SLC4A4, LRRK2, KLRB1, PPM1E, MAP3K20, SLC8A1, ADAP2, TALDO1, PGRMC1, CUX1, MKI67, POU2F2, FGD4, ZNF683, COBLL1, IL17C, FMN1, MT1G, MYO1D, ARID5B, TNFRSF13C, ETS2, HOPX, TKT, DNMBP, TMEM176B, SLC29A4, PTAFR, PLPP5, ME1, SCT, DUSP6, PTPRS, DYSF, RASAL2, FNDC5, MAML2, S100A4, RUFY1, RXRA, RASSF2, PPA1, CHL1, NHSL1, KLHL14, MCC, LGALS2, IFNGR2, TIMP2, BMP6, PKM, EPHB6, KLF4, CAMK1, SERINC5, GABRB2, FCGR3A, NT5C3A, AP1S2, TTC38, DISC1, SELENOP, SMIM24, VPREB3, SH2D2A, FOSB, CFAP73, ARHGEF28, STAT4, ABCA9, FANK1, IGLL1, STK3, FOXD1, CDCA2, ARHGAP15, CD70, RIMKLA, DTHD1, E2F2, RAB31, PDE3B, BLNK, HIF1A, IFIT1, KIF26B, SARAF, TPD52, MGLL, PLD4, DOK3, PNOC, GALNT14, TMTC1, KNL1, NR4A1, BACE2, A2M, RHOC, LTA4H, RGS10, KLRF1, SCN1B, EOMES, SLC35F3, ZMYND10, PEG10, CREB5, TXNIP, ABCA6, HBA1, EVL, HDC, MICAL2, PRICKLE1, CD1C, GADD45A, CRISPLD2, RETN, GTSE1, GALNTL6, BOK, ANKRD30B, GAPDH, ANXA5, CCR2, SPTSSB, CLIC3, FAAH2, APLP2, SNTG2, LARGE1, KLK2, RPS4Y1, ID2, SPECC1, PCSK5, SMC2, JADE3, RAB3C, PPM1L, TBC1D9, PARM1, CD8A, STPG2, HLA-DQB1, ESAM, CD3G, CYBA, STEAP4, MS4A4A, ARSJ, CDCA8, BEX1, MAP2, HERC5, SCLT1, FCER1G, TEX48, GLRA3, KLRK1, HLA-DRB1, PACRG, PRF1, ZNF804A, FCAR, CABP5, SULT1A1, RHEX, SHCBP1, AKAP6, ANKRD7, RBMS3, TOX, CHST15, PTPN13, HLA-DMA, RETREG1, ACTG1, EPHB1, CALHM6, C1orf54, KIF4A, IFI44L, RAC1, FCRL5, LCN8, DTL, PCNA, NPR3, ALDH2, NEFL, KRT1, FBP1, CPM, GATA1, CA8, C5AR2, LRRC25, ALOX5AP, BIRC3, SUGCT, CARMIL1, TNFRSF21, KLRC4, MAP7D2, AQP3, KIF13A, E2F7, IRF8, CENPU, CARD11, CXCL10, ILDR2, APOO, COTL1, GPBAR1, COXFA4L3, PHACTR1, UBE2C, CFP, PYHIN1, C1orf162, MERTK, HES1, SYTL3, HMGB3, PGM5, PF4, SAMHD1, KAZN, TCL1B, VAMP5, TUBB, PRR16, DAPK1, LILRB1, CCL4, SH2B3, LGALS1, STX11, TSC22D1, BTNL9, NIBAN3, RNF24, L1TD1, GAB2, IFI30, FXYD2, EIF5AL1, PLAUR, ARMH1, ANXA1, C1orf21, UBE2E2, ABLIM1, C19orf33, SHTN1, HCST, ZP3, MEIKIN, MEF2C, IL7R, MT-ATP6, IER2, SOCS3, TSPAN13, CEP78, CDA, RAD51AP1, KIR3DL2, FRY, PELI1, ADGRE2, IFI6, EFHD2, IL17RA, LYAR, WDFY4, FCRL2, ARHGAP6, CKAP4, TLE5, NCF1, ZNRF3, CCNB1, CENPA, RPL23, SMIM5, PPARG, PAK1, SNX8, HAVCR2, PRKCH, LINGO2, GNG11, CDHR4, ZEB2, CR1, BNC2, E2F5, EHD2, MED12L, ANK3, CYP1B1, CX3CR1, CPA5, MCL1, AP1S3, DUSP1, ESR1, UGCG, PLEKHG1, DOCK3, KLHL4, TCF7L2, NCAPG2, HELLS, TGFBI, CEP112, SERPINA1, DNM3, CENPF, SPINK2, AGAP1, SLC25A39, ACSL1, NTNG1, CD68, CXCL8, PPP1R17, TGFBR3, MATK, LDLRAD4, FBXO43, SEC11C, RBP7, CTSH, ARPC3, DOCK4, RNASET2, IKZF2, PYCARD, CLEC10A, KIR2DL3, DAAM1, ASCL2, CXCR6, HSPA8, SLC25A37, MPP1, DSCAML1, MYO1B, SLC2A5, MYOM2, CRTAP, PAM, SESN3, OAZ1, GAB1, TTC28, PHACTR2, SLC14A1, FCRL1, TBX21, VMP1, CD300LF, MME, LMO2, BLVRB, IRS2, CLEC4A, SERPINB2, ANTXR2, SIRPA, SERPINF1, LYN, CD69, SCN9A, UBE2S, ACOT6, CD52, HSP90B1, BCL6, SH3RF3, RUNX2, DMD, LDHA, CPNE5, CLU, NCAPG, SLC6A3, KEL, FAM111B, TNFRSF1B, LYPD6B, SAXO2, HSPD1, CCR10, SSR4, ITGA9, DACH1, NRG1, SIPA1L1, ADAM23, TNFAIP2, SLC7A11, SLC1A7, CD83, PDE3A, ANKS1B, CLCN4, MAGI3, SCIMP, PHEX, HMGA1, SLC44A1, NUMB, GPC6, ENTPD1, JUND, MBOAT7, ST18, BCL2, PASK, POU4F1, DPH6, PLPP3, WIPF3, CDKN1C, PTGIR, RASL11B, CDS1, SLC9C1, MEIS2, CD163, PLEKHO1, BUB1B, SPX, TRIB1, CDKN1A, CYP46A1, SWAP70, RAB32, UHRF1, CA1, JDP2, KLRC3, CD27, MMD, WDR93, SIGLEC10, SLC43A2, C12orf75, MCM7, SPOCK1, BCAS1, CCNG2, ACRBP, CXXC5, CPNE8, AK5, CD86, RANBP1, DMXL2, TSHZ2, MCM2, PDLIM1, RNF212B, LRRD1, P2RY14, HLA-DRB5, EMP1, CNRIP1, IFIT3, DUSP2, CD40, IER3, JARID2, EREG, TBXAS1, SPRED1
Column: mmc3.xlsx-1-NaiveBcells_vsNotSCs-Unnamed_1

Genes (1262): AK5, KLRF1, CACNA2D3, ASAP1, HRK, SAMD3, AKR1C3, TNFSF13B, ANPEP, STK3, DPYD, ATP8B4, RGS13, MRLN, ACRBP, NPW, BCL7A, BCL2A1, DENND1A, CD3G, SNX30, NOTCH2, PAPSS2, PELI1, NCOR2, CCR7, SH3RF3, FCAR, SRGN, TFPI2, SH2B3, KIF4A, SLCO4C1, YES1, FCER1G, DPH6, HSPD1, JAZF1, CLEC4C, APOC1, LRMDA, TRPA1, PSTPIP2, RPLP0, NCAM2, UBE2R2, CABP5, CKAP4, LY86, GNG3, FILIP1L, UBASH3B, STARD13, SH3PXD2B, EMP1, TKT, KIF26B, ZC3H12B, FUT7, LRP1, PF4, PDE3A, KIF21A, LMO2, WWC2, WDFY3, HBA1, ZNF703, MCM7, SESN3, SSR4, NEDD4L, MYL6, ATP11A, SELL, RASD1, JCHAIN, CYP7B1, ZNF106, JARID2, ANXA1, EPSTI1, TUBA1A, EEF1B2, ETV6, MGAM, SEMA5A, E2F2, HIP1, LYL1, RP1L1, KCNMA1, SLC9C1, CUX1, GSTO1, CPPED1, CTSD, PTTG1, SCN9A, SMC2, NAIP, CD79B, E2F1, DUSP4, CKB, CRX, GPRC5D, SNX8, CDC42EP3, DUSP1, HMGB3, GAB2, ARID3A, PLPP3, DOCK5, PPM1E, MYL9, ZFP36L1, TAFA1, TNFAIP3, FN1, SMIM5, PRICKLE1, CD52, CHN1, SIPA1L1, S100B, PVALB, ARHGAP6, GZMH, CD37, PLBD1, SORBS2, FKBP5, C5AR2, SAXO2, PRKCA, MYO1D, TM4SF19, MCM4, IGSF6, HIPK4, CXCR6, CREG1, S100A10, NEIL1, MYO1F, SUGCT, GASK1B, MYC, MS4A6A, DUSP6, YBX3, RCOR1, WNT3, CARMIL1, DEPDC1B, SLC2A5, LTB, ZNF385A, CTNND1, GAPDH, L3MBTL4, RGCC, GNLY, KLRD1, RAC2, SCN1B, BASP1, CUX2, ACTG1, ORC6, BCL11B, FANK1, GPC4, ITGB2, ACP5, PTGDR, IL2RB, RASL11B, KLRC1, NLGN4X, RNLS, VAMP5, DSE, ETS2, ESR1, IRF7, VEPH1, SPTLC2, SULF2, SLC40A1, GRN, SLC8A1, PATJ, MT1E, APP, CDCA7, SYT16, HNMT, ID3, PYCARD, EMILIN2, KIR3DL1, CLIC2, CDA, GABRB2, CDCA5, SGCD, IL6R, IFITM1, DAB2, SLCO3A1, TMSB10, SYTL3, FCGR1A, HLA-DPA1, GATA1, SEL1L3, FNDC3B, SPTSSB, EVI5, PCLAF, TIMP1, HES4, C1orf54, HSP90AB1, PPM1L, CLEC12A, TROAP, NCOA3, BTG1, DYSF, PACRG, SERINC5, JDP2, CTSS, EFNA5, EIF5AL1, DENND5A, SMOC2, GTSE1, MACC1, BIRC3, CYFIP1, SERPINB2, RPS5, MGAT4C, ADGRG1, PIP5K1B, COLQ, RPSA, ARHGEF40, MEGF9, OSBPL11, CTSW, ZP3, DMXL2, JSRP1, BEX3, CMC1, PILRA, HRH2, TMEM170B, MT-ND6, ABCB1, SAMD12, ICOS, PPP1R17, ACTB, ITGA2B, MYO1E, JUN, CD300LF, ASCL2, WDR93, ARMH1, LILRB2, OGFRL1, RNASE6, KIF20A, RPS26, ACOT6, PAG1, AURKB, SKA1, SEC14L3, PKHD1L1, SLC25A5, KRT86, CAVIN2, IFIT1, PPP1R9A, SKA3, AQP10, HLA-DRA, PDE3B, CD68, SCT, THEMIS, LDHB, HCK, PAX2, RPS4Y1, STIL, COL4A3, CD27, C1orf21, KLRC2, PTPRS, MGST1, PLK1, KIR3DL2, MAD2L1, BFSP2, HDC, MT-ATP8, FGD4, DSCAML1, HMGA1, NLRP3, FCRLA, RASGRF2, PRKCH, TAFA2, FKBP1A, FBXO43, MN1, CRIP1, MOB3B, PMAIP1, ME1, LST1, ABTB2, HLA-DPB1, SELENOP, NPIPB6, SOCS3, ANK3, CLC, PRKCE, DNASE1L3, MAPKAPK3, EPHB1, PZP, AGFG1, COL24A1, RRM2, KHDRBS2, CCNB1, CA12, TLE5, DISC1, PGM5, KLHL4, CXCL8, SAMSN1, MND1, FMNL2, DUSP2, RGS1, CLEC4A, RORA, HLA-DRB1, ASPM, P2RY14, HERC5, GIMAP7, LDLRAD4, RASAL2, CARD16, MMD, EMP3, CPNE5, MAP3K7CL, BTG2, TTYH3, PCNA, SPOCK3, NCAPG2, POLQ, PPIB, HLA-DOB, PCSK5, MX1, LMNA, PSAP, APLP2, IFI44L, BUB1, CCBE1, TYMS, TBC1D9, CHAD, PTGIR, LCN8, CATSPER1, BLVRB, PARD3B, GZMB, MB21D2, LYPD6B, CLMN, EFHD2, DERL3, EAF2, FNIP2, PYHIN1, NKG7, TCF4, IRF4, SDC2, GRIK4, LAIR2, FCGR2A, BNC2, NPM1, FFAR1, PID1, PTK2, GPBAR1, TNFRSF21, TENT5A, MAML2, OSCAR, RPL5, HSPA5, ST18, IMMP2L, MEIKIN, HS3ST3A1, SYNM, LGR4, RGS2, CCSER1, CCR6, RGS10, BID, MAL, RALGPS2, ADA2, IL18RAP, PRKD1, TBC1D8, LIMK2, CD70, SESTD1, ZWINT, SARAF, PNOC, SH2D2A, GBP1, CLSPN, SAT1, MYO1B, DST, HERPUD1, CAMK1, SYK, TNFRSF1B, MBOAT2, GALNTL6, GAS7, HINT1, COL6A2, ETS1, ARL4C, CNRIP1, FCGR3A, PIGR, MCTP1, PPP2R2B, ISG20, CMTM8, SH3RF1, CD24, TCF7L2, RGL1, PLXDC2, ALDH2, IFITM2, CD28, HLA-DRB5, BRIP1, CTSH, NCS1, IL3RA, CD9, NEFL, LSP1, SYN3, GPM6A, ANTXR2, INPP5A, CD7, ADM, SYT1, GLCCI1, CD40, LILRB4, GRK3, GPR155, PLEKHG1, MT-ND1, NYAP2, PPBP, ABCA1, CXXC5, ST8SIA1, LDHA, SCD5, CTBP2, CLVS1, LTA4H, ANKRD9, CST3, IER2, FMN1, RBPJ, SCN3A, TBL1X, NEGR1, ISG15, VMP1, C8G, TNFRSF13B, CNFN, LY96, TEX9, ZSWIM6, CD79A, SVIL, IRF8, STMN1, ACVR2A, ADIRF, A2M, GPAT3, LRRC4C, LILRA2, ROR1, TIMD4, CENPA, GNAQ, CDKN3, CYBB, MACROD2, DDIT4, EHD2, SLC22A15, BACH1, LILRB1, ALOX5, MPP1, FRMD4B, ACER3, THRB, DLEU7, CADM1, CDK14, FCHSD2, FRMD3, STAT4, MYOM2, PIF1, EEF2, YBX1, CALHM6, MPIG6B, ALOX5AP, RAD51, INPP4B, PLPP5, HAVCR2, SLC25A37, ADGRE2, PLSCR1, CA2, S100Z, DPYSL2, LGALSL, CACNB4, PEG10, TREM1, PASK, NEFM, MYL12A, ADGRA3, TMEM40, GNG7, MT1G, IL2RA, NCR3, HMGB1, CMSS1, LILRA1, MT-ATP6, TYROBP, CAV1, AKAP6, SOX4, RNF212B, TTLL10, MME, RASGRP3, IDO1, KYNU, DNM3, CA1, GNB4, SH3BP2, BCAS1, DRD3, CTSL, ITGAX, ABCA6, GCA, CDO1, CPNE8, CENPE, ZDHHC19, CAMK2D, SLCO4A1, TET2, JAM3, TEX14, CTSB, IFNG, JUNB, GZMA, PRKN, PTPRM, NRG1, DOCK3, CDT1, ARHGAP42, RAB13, HLA-DMA, CENPP, ANO6, RAB27B, IL13RA1, GMNN, EOMES, SH3BGRL3, IL7R, IL2RG, ST6GALNAC3, DLGAP1, RGS7, CTLA4, SLC13A4, ZNF438, RCAN3, SPON2, COTL1, RILPL2, MAP3K8, ZNF80, FTL, FANCC, EVL, LAP3, AREG, SLC44A1, LGALS1, TLE1, IKZF2, NUF2, EBF1, RAB31, EMID1, SWAP70, CSGALNACT1, CLEC10A, DNAH8, NME1, NCKAP5, ADAM12, APBA2, CLU, NUSAP1, CX3CR1, PLEKHO1, TSHR, ROR2, CCNG2, MARCKS, G0S2, PRAM1, FYB1, AGAP1, ZNF331, KIF15, YWHAH, BTNL9, CD4, SLC6A3, RBM47, COXFA4L3, MAML3, TAGLN2, MELK, CD160, SLC43A2, MICAL2, CPVL, CRTAM, CHODL, GREM2, IGFBP7, TPX2, CHST15, AIM2, PARM1, RASSF4, CALR, IFI30, SORCS3, IGF2BP2, TGFBI, VCAN, TLL2, S100A11, C1QB, UBE2E2, C12orf75, FOS, TIGIT, ITGA9, HOXA7, KLRB1, UBE2S, CD302, HJURP, SOX5, SPOCK1, SLC35F3, IL7, PLXNC1, TRIM58, NTNG1, DNMBP, MED12L, ADTRP, ARPC2, DACH1, CDKN1C, PHEX, ELFN2, STAT1, TIMP2, TCF7, GNG4, ID2, CDHR4, AOAH, CD99, AFF3, CTSZ, TUBA1B, CFD, TUBB, GZMM, PADI4, LGALS3, NAP1L1, S100A12, CPM, NCALD, JAK2, SLC11A1, CLEC7A, ITGB1, ITM2A, IFIT3, PTMS, ADK, HEY2, KLF2, PKIG, CHST2, FGFBP2, FBP1, ADGRE1, TMTC1, NCF2, CD96, NCF1, GLDC, CNTNAP2, TNFRSF18, LYZ, KLK1, PAK1, ZFP36L2, SPC25, CKS2, PPARG, PTGDS, CPED1, SNX22, SLC1A7, ZBTB16, CARD11, TLR4, MAP7D2, TNFRSF13C, CFAP73, RASSF2, ALCAM, NELL2, TRAT1, KIR2DL1, TPD52, AP1S2, ZEB2, PLAC8, P2RX5, IL22RA1, CPA6, JUND, CLIC3, CKS1B, SH2D1B, SNCA, RBM20, CTSG, CD44, HVCN1, MEF2C, PPA1, FGD2, DTHD1, CLDN11, SLC7A11, NRIP1, PHACTR1, PROC, HMGN2, CRISPLD2, RBFOX2, FCGRT, ZYX, ETV5, HACD1, CD93, STXBP2, MED13L, LRRC73, SPIB, POU2F2, SLC7A7, DAPP1, SNX10, MT2A, LACTB, TSPAN13, DLG2, PHACTR2, SPECC1, POU2AF1, NUMB, ANKS1B, AIRE, NCAPG, MS4A4A, MERTK, GRIP1, TTN, ENKUR, CD300E, SNX9, TMEM156, CD1C, ARSJ, PABPC1, S100A4, SPINK2, SPARC, PRDX1, DOCK4, UST, CENPF, ARPC1B, MZB1, SLC25A39, TP63, LEF1, RFX2, CD36, SERPINA1, CCL5, FRMPD3, SIGLEC10, NFKBIZ, TALDO1, KCNQ5, CAPG, FLT3, TNFAIP2, MS4A1, DSCC1, CMIP, TNFRSF17, ASAH1, LIMS1, ABCC3, DAB1, ARMC7, TYMP, PPP1R14A, FAAH2, DOK3, HCST, ARHGAP26, CEP112, RUFY1, KCNH8, CDCA2, PTPRCAP, GNG11, IFIT1B, FCRL5, SCIMP, NAALADL2, OSBP2, SAMHD1, EREG, MAGI3, CCR2, CALM1, ZMYND10, SECTM1, TPTE2, TXN, FLVCR2, FOXP1, COCH, RANBP1, EPS8, DIAPH2, HBQ1, RAC1, SLC25A6, RAD51AP1, KCTD12, FAM111B, APOBEC3A, ATG7, SCLT1, SIRPB1, DIAPH3, RIN2, SBF2, MSR1, UBE2T, SMC4, SRGAP1, TCL1A, MAP2, SGK1, MCEMP1, PTPRC, IFIT2, ANXA5, RAB11FIP1, TBXAS1, BCL11A, CYP46A1, BLNK, TPRG1, AGBL4, SEZ6L, MBOAT7, KNL1, PKM, TMTC2, GPC6, PLAGL1, RXRA, FOSB, SUB1, PRR16, S100A9, RASGEF1B, FCER2, IFI6, ARPC3, SPX, ZFAT, CA8, RTKN2, CLIP2, GPR183, PRDM5, LRRC25, NRXN1, DENND5B, CEBPB, CD247, L1TD1, NIBAN3, NEXN, STRBP, OXCT2, EPB41L2, MGLL, AHNAK, ADAP2, FCER1A, RBP7, HLA-DQA1, KLRC4, LHFPL6, TEX48, PLD4, TMEM163, PLAUR, S100A8, SNTG2, MCC, BOK, GNGT1, MCL1, PTAFR, FHIT, LYAR, RETREG1, PDE7B, WDFY2, NIBAN1, RAB32, TNFRSF4, AHR, SLC4A10, NEXMIF, SLC38A11, C12orf57, GADD45G, NR4A2, SAMD4A, WIPF3, NUP214, CD8A, CYSLTR1, S100A6, ITGAM, MSANTD1, NEK2, KLF6, GAPT, CCL3, SEMA3A, KANK1, PRELID1, EPB41L4A, ELAVL4, SULT1A1, HLA-DQA2, CREB5, CLIC1, IL1B, GINS2, GAB1, MATK, FABP5, ESCO2, SHCBP1, GUCY2C, LILRA4, KLHL14, HOPX, NFIA, PCSK1N, NCOA4, EVI2A, BIRC5, ST8SIA6, STX11, NCR1, EXT1, RBMS3, AUTS2, NOSIP, QKI, VPREB3, HIF1A, CD72, INSR, MS4A4E, LDB2, FGR, CST7, GADD45A, NRGN, CHI3L2, SMCO4, KIR2DL3, RNF24, ICAM1, CLEC4E, NPC2, PRKAR2B, ILDR2, HLA-DMB, BEX1, ANKRD7, GEN1, AP1S3, ADAM23, RPL23, PDGFD, TSC22D3, JADE3, KLRG1, IL17C, CDS1, CYP1B1, NPR3, HLA-DQB1, PCBP3, TMEM176B, CEP78, VIM, ZFHX3, CD200, PAM, RHOC, CSTB, PAX5, PLCB1, SMIM22, ZFP36, DRD4, CCNE1, SAA1, HSPA8, HMGB2, CD38, TMEM178B, SPRED1, RHEX, ESAM, PTPN13, HBA2, LGALS9, TIAM1, CAV2, ACSM3, CXCR4, TGFBR3, LRP1B, EPHX4, FTH1, LRRK2, PTPRG, CRIP2, CCL4, KDM1B, RETN, CCDC88A, WWOX, HLA-C, ANK2, RHOB, TSPO, LRRFIP1, LDLRAD3, TENT5C, TK1, FOXO3, CD14, NETO1, SMPD3, LCP1, IL26, PELI2, SLC29A4, LINGO2, CSF3R, PRAG1, DTL, C1orf162, GYPB, MBNL1, MCM2, PLXNA4, PLEK, SGO1, F13A1, APOO, PRDM16, IER3, CAMK4, FNDC5, GSTP1, RPL22L1, TOX, CYBA, FCRL6, PLCL1, PRF1, CD19, FCN1, ID1, ZNF704, SETBP1, RIMKLA, CD22, SCGB3A1, RBBP8, COL19A1, APOD, KLRC3, NR4A1, IL32, CES1, TRPS1, TNFSF10, SMC6, TXK, NT5C3A, KCNK6, IFNGR2, ACTN1, SNED1, IRAK3, BACH2, EDA, GCM1, UBE2C, RNF144B, SLC2A9, NFKBIA, OAZ1, TTC28, IL12RB2, DAPK1, MYO3B, CD3D, KLK2, ANKRD30B, MYADM, PRSS23, PACSIN1, UHRF1, ACY3, VSTM2B, SPI1, PAWR, PDLIM1, SIPA1L3, MAP3K20, E2F7, ZNF683, STEAP4, TFEC, MAP1A, PBK, ATP6V1G3, CDC6
Column: mmc3.xlsx-2-NaiveBcells_vsSCs-Unnamed_1

Genes (1178): PRAM1, FNIP2, SELENOP, KIF13A, BCL7A, RASAL2, CLIP2, PDE7B, PRG2, CDHR4, RGS10, PELI1, HLA-DRB5, NUF2, DNAJC5B, GP9, PCDHGA7, CISH, KCNH8, TXK, MAFB, CORO2B, TMEM170B, IL1B, TYRO3, ANTXR2, GNG7, MXD1, MAP7D2, CYP27A1, PSTPIP2, CLDN4, NMUR1, RRAD, CLDN5, AKR1C3, MT-ND5, ITM2A, TIMP2, CD160, RAC2, ACVR2A, STIL, B4GALNT2, FANCC, ADAP2, HLA-DPB1, FCER2, RNASE1, PRKAR2B, QKI, CD4, MCTP2, SLC35F3, CCR9, SLC40A1, NT5C3A, TRAT1, ZC4H2, LRRD1, LDLRAD4, GIMAP7, BAZ2B, POLQ, ABCB9, IL7R, PTCRA, PVALB, SEC11C, LILRB2, MTSS1, RIN2, SMPD3, RAB32, CAVIN2, AIM2, CCL3, BCL11A, DLEU7, FOLR3, ZNF521, DHFR, PELI2, TIPE3, CD300E, CKS1B, PF4, CCR10, NR4A2, PTGIR, SYTL2, CPPED1, CLCN4, RBM47, NEXN, CXCL3, ANO6, KLK1, GGA2, PAK1, EOMES, TRIB1, BICC1, IFIT3, SVIL, SERPINE1, IL2RG, ATP11A, CD1C, MEF2C, PRSS23, NFIA, HBQ1, MAGI2, FCAR, MYO1D, RILPL2, JSRP1, PHEX, LRTM3, PDGFD, PRLR, ABHD12B, CDA, NKG7, RFX2, LIMS1, NLRP3, NID1, CDCA7, IKZF2, NAALADL2, VEPH1, RAB27B, CLIC2, GNAQ, DRD4, PLXNC1, CUX1, KCTD12, HNMT, SIRPB1, ZNF331, DTHD1, TUBA1B, JARID2, TLR2, SOX4, RUFY1, MACC1, SLC8A1, SAMD12, FOSB, SCLT1, P2RY13, CYSLTR1, BCL2A1, ZDHHC19, EVI2A, MCM2, CCNG2, ROR1, ACY3, GADD45B, RASSF4, SLC7A11, LCN8, C19orf33, GPC4, MLXIPL, IL6R, RAD51, TMTC1, C19orf84, CMTM5, FOXP1, PDZK1IP1, PRELID1, ST3GAL6, TPRG1, GPR155, FGFBP2, COLQ, RHOB, TFEC, GNLY, ID3, HEMGN, PKMYT1, APP, TEX9, CTBP2, CTSW, MSLN, CD72, EPB41L3, STX11, PPM1L, AK5, TRPS1, CA3, PLCB1, ETV6, LILRB3, LPL, DAAM1, KIR3DL2, CHST15, KIF21A, TTC38, NETO1, TGFBR3, STAT4, SFTPB, CD99, TXN, NEK2, CD9, KLF2, CYTL1, SLC2A5, PTPRS, L1TD1, SPEF1, CENPU, SMC2, KANK1, DUT, HLA-DMA, BIK, INSL6, NCS1, IFNG, NTM, SIRPA, IL1R2, PAX5, ADM, FABP5, FGD2, SMIM24, SLC25A39, AGBL4, SH2D1B, AKAP6, ARRB1, SOCS3, CREB5, CARMIL1, DOCK3, RGS1, CTLA4, LILRA6, CD163, TNFRSF17, G0S2, SSR4, PLXNB2, RAD51AP1, NPW, CACNA2D3, SAMD4A, ADAM19, CCL4, RAB3C, MX1, MPIG6B, RASSF2, MAP3K20, HACD1, ADAMTS17, OSBPL10, MKI67, LGALSL, RAB13, NLGN4X, TNFAIP6, PPARG, LGALS2, ITSN1, C1QA, TUBB, GEN1, ZC3H12B, ALOX5, CD300LF, PTGS2, UBE2R2, MN1, LCN2, FILIP1L, HINT1, PPP1R15A, NPHS1, NCR1, EDA, P2RX1, PDE4B, HMGB3, SNED1, HSPA5, RNF157, PHACTR1, SLCO3A1, LAG3, HS3ST3A1, SHCBP1, SEPTIN5, FRY, YBX3, RXRA, DPH6, ESR1, UBE2E2, TBC1D8, LTB, PCDH9, FN1, ANKRD9, ASPM, RAB11FIP1, F2R, PTPN13, ATF3, IRAK3, RNF212B, MT-ND6, CRTAP, FCRL5, NCOR2, ASAH1, RBP7, ENHO, PHACTR2, C8G, PRSS57, PLAGL1, HBD, OXTR, CLU, SLC2A9, TBC1D9, KLRK1, SESTD1, ATP8B4, P2RX5, FOS, MZB1, S100Z, PLA2G7, ENTPD1, CDCA5, YES1, TGFBI, SMC6, ZNF804A, AURKB, HMOX1, CLIC3, PLPP3, ISG20, ABLIM1, LY86, RPS29, CA2, DMD, ALAS2, SORT1, RBPJ, KIFC1, PGM5, SGK1, OSCAR, CRX, KIFC3, CCR1, IFIT2, SLC24A4, EAF2, CD27, NPM1, EGR1, SCIMP, IL10, SPTLC2, LILRA2, PLD4, ALDH2, RASD1, TNFAIP3, EPB41L4A, CMSS1, PID1, SRGAP1, SORCS3, UBE2C, SNCG, IL32, PTK2, HTR1F, NUMB, CCNA2, CST7, TKTL1, MEF2A, LAIR2, COL24A1, SNX30, PATJ, MAF, RGS18, CPED1, GAB1, CEP78, UBE2J1, KIF2C, STX7, MEIKIN, SBF2, TBL1X, NEDD4L, BUB1, CACNB4, KIF14, ASAP1, DMXL2, LGALS9, AGAP1, RHOBTB3, BEX1, HBZ, NOVA1, TMEM176B, CARD11, COL19A1, AQP10, MSR1, CMC1, SKA3, ADGRB3, NOTCH2, F13A1, EPHB6, TBX21, IGF2BP2, MPEG1, UGCG, KIR3DL1, CCR6, PLXDC2, ZNF438, GPM6A, CEP112, MCM4, CDC6, OLFM1, MAP3K7CL, SMOX, FCRL2, RANBP1, SLC22A15, TPM2, CPNE8, EMILIN2, CCR2, PTGDR, JAM3, BACE2, FOXO3, MCTP1, OGFRL1, CD8A, SLC4A4, PGRMC1, UBE2T, ADGRG1, NUSAP1, HPGD, MED12L, PTX3, KIF23, STAT1, ENKUR, ATF5, HRK, KLRC3, CKAP2L, PTPRM, GADD45A, CD93, LDLRAD3, SH3RF1, DLGAP1, ESCO2, LRMDA, CHMP4C, SASH1, RCAN3, BASP1, ACP5, MITF, LRP1, GNB4, ADGRG3, PAM, TMEM156, TIGIT, APBA1, CD1E, LAMP5, NOSIP, KCNMA1, NR4A1, SCD5, BLNK, QPCT, IFNGR2, HTR7, PIP5K1B, TOX2, SYT1, ICAM1, LRP1B, ATG7, FCGR2A, HLA-DQA2, KIR2DL3, DLG2, KRT86, CXCL1, ORM1, C12orf57, S1PR5, ISG15, EPS8, HLA-DRB1, COL6A2, SLC31A2, IFI44L, AOAH, GADD45G, SULF2, DOK3, CHN1, HVCN1, RTN3, ANPEP, PKIB, C5AR1, CD55, CDC25C, CYP1B1, RHOC, SPRY1, HERPUD1, MT2A, HDAC9, CUX2, POU2AF1, CCIN, IFI27, NUP214, VMO1, CTNND1, FCGRT, DTL, TNFRSF18, ZNF703, PDE3B, IER3, COL26A1, EGFL7, DAPP1, AQP9, MGAT4C, LYL1, GTSE1, GZMB, CDC20, MS4A3, TMEM176A, RUBCNL, NCALD, SLC14A1, KDM1B, CTSH, SDK2, CCL23, THBS1, COXFA4L3, BTG2, PPP1R17, ZFAND5, CSF1R, ITGAM, SUGCT, ME1, CXCL13, CD22, ABCB1, RCOR1, SERPINB2, CTSG, SEMA3A, PZP, IRS2, CXCL10, CNFN, PF4V1, SPECC1, THEMIS, AQP3, JUND, UBE2S, CCL5, TAFA2, ADGRE2, CCL4L2, SLC25A5, SPX, ANXA3, S100B, CAV2, FCRL6, BATF3, KIF11, THSD7A, CYP7B1, CD96, IRF8, PMAIP1, SLCO4C1, FCRL3, FRMPD3, MT1H, PDE4D, GZMH, NIBAN1, ALDH1A1, JAK2, HSP90AB1, SSPN, CDS1, EVL, GAB2, KCNK6, CLEC4A, TLE5, PLAC8, PLSCR1, HLA-DMB, CLMN, PRKN, CRTAM, ARL4C, PPM1E, PTMS, RNASE6, BMP6, APOO, CCDC88A, HSPD1, EFNA5, HLA-DOB, LDHA, TPD52, ACRBP, PPBP, UHRF1, RBMS3, CD19, ARID3A, DNM3, TLR4, APOC1, CPM, IFI6, DKK2, MYO3B, BFSP2, CAMK1, MCM7, TREML1, CNRIP1, DAPK1, HELLS, MCEMP1, BIRC3, IL3RA, MS4A4E, GLCCI1, GAPT, PRKCH, DNMBP, BCAS1, SCGB3A1, TSHR, PNOC, MGST1, PKIG, PDE3A, KLRC2, EPB41L2, B3GNT7, WDFY3, PARM1, SH3BP2, ZNF385A, CDR2L, RGL1, FGD4, A2M, LRRIQ1, MYO1E, LILRA4, BCL11B, LGR4, DNAJB1, CFAP73, F5, PRF1, CD3G, CDCA3, CD33, CDC42EP3, ETV5, LAP3, ADORA1, CLEC10A, KCNE4, HMGA1, PDGFA, RNLS, MARCKS, ZMIZ1, FKBP11, CHI3L2, HERC5, MMD, HBG2, DYSF, TTLL10, CMIP, CCNB1, ARHGAP15, GNG3, ZNF106, STK3, AREG, TK1, SPIB, CMTM8, LEF1, TENT5A, WDFY4, KIR2DL4, IRF4, MAP3K8, TREM1, SNX22, MYL9, PASK, MYOM2, KLRG1, SHROOM3, DDIT4L, PIF1, ZFHX3, ACTN1, RASGRP3, CCSER1, TOX, SARAF, NCOA3, PCLAF, PPP1R14A, GZMA, IMMP2L, ITGA2B, CNTNAP2, CLEC7A, SEZ6L, CABP5, PLAUR, ABTB2, CYP46A1, CENPW, FCRL1, SCN9A, PLCL1, ADGRE1, SIPA1L3, LILRA1, IRF1, TSC22D3, NAPSA, ZSWIM6, ZFAT, PBX1, FPR3, HLA-DQA1, MAL, SLC7A7, GMPR, OSBPL6, KCNK10, JCHAIN, NEIL1, DERL3, SERPINF1, DOCK4, SLC22A31, MED13L, FAAH2, FNDC3B, JADE3, GNG11, CD40, CR1, MS4A1, OSBP2, UBE2D1, SMCO4, MME, TROAP, LINGO2, HMGB2, SPOCK3, ARMC7, MAP1A, MRC1, PACRG, TNFRSF4, TNFRSF13C, JAZF1, BLK, RNF24, EMP1, RGCC, RNASE2, JDP2, CCNB2, ASCL2, SESN3, ADIRF, TEX14, SNCA, KCNQ5, ARMH1, SGMS2, HES1, TPPP3, TCF4, IRF7, DSCAML1, DST, IFITM3, TNFRSF21, DEPDC1B, AGFG1, NFATC1, PTPRCAP, MT1G, MICAL2, CLEC2L, CATSPER1, CHODL, PRICKLE1, LILRB4, ZP3, PEAR1, ICOS, PRKCE, LYPD2, CD86, ITGAX, TET2, CENPM, ST18, EPCAM, PPIB, LARGE1, KLF4, PRR16, KIF26B, CDC42BPA, MYC, ABCC3, ADK, SYCP2L, CD7, DGKG, SLC2A3, MATK, KCNJ10, IGFBP7, CDKN3, CCR7, NRGN, STMN1, PAPSS2, NFE2, CAMK4, SAMSN1, TAGLN2, CAMK2D, GNG4, SHTN1, CERS6, PLPP5, BACH1, PILRA, CSTA, ZNF80, CXCR4, ATP6V1A, RPL22L1, TSHZ2, MB21D2, PTGER3, CALR, ADAM12, SGO1, TCF7, TRIM58, PPP1R14B, MERTK, EEF1G, GFI1B, MAPKAPK3, GPRC5B, CREB3L3, GNS, SIGLEC10, NEBL, KLRF1, SNX8, HSP90B1, HLA-DQB1, IL7, MYBL1, NCOA4, HAVCR2, MOB3B, TPTE2, PCNA, ST6GALNAC3, FKBP5, SDK1, SMIM22, CES1, NCAM1, ANKS1B, KHDRBS2, RHEX, HES4, ACSM3, RPS20, SMC4, ANK3, KIR2DL1, ANK2, GBP1, LILRA5, SH3PXD2B, ACSL1, PTGDS, NCAPG, BRIP1, KIF15, SULT1A1, CSF2RA, PPP2R2B, SLC11A1, KLF10, EGR2, ETS2, CENPF, RUNX2, ITGA9, CORO1C, HBA1, LIMCH1, CXXC5, PYHIN1, HLA-DPA1, TUBB4B, CYFIP1, AP1S3, RETREG1, LYAR, WWC2, CDKN1C, FAM20A, KYNU, ASGR1, EVI5, NHSL1, SYTL5, KCNK1, NRIP1, DUSP2, MS4A7, BCL6, TIAM1, CDT1, SYNGR1, TCL1A, CD69, SPOCK1, KIF4A, SNX9, SIGLEC7, LY96, PLEKHO1, EPSTI1, CDCA8, GPC6, OLR1, DIAPH2, CD8B, SH2D2A, PAWR, SLC43A2, CKS2, PYGL, SH2B3, SYK, TSC22D1, ACER3, EXT1, RTN1, FUT7, DISC1, MELK, CEP55, MAML3, ARHGAP24, CD247, GMNN, NCAPG2, FXYD2, NELL2, PACSIN1, TPX2, MSANTD1, LDHB, KLRD1, TENT5C, ZNF683, KAZN, EREG, PLEKHG1, C12orf75, CD3E, IL2RB, TTN, SLC1A7, P2RY6, CKAP4, IFIT1, ABCA1, OSBPL11, CXCL8, MS4A4A, BUB1B, INPP5A, ARHGEF28, E2F2, GZMM, CEBPB, PPM1F, CPNE5, CRIP2, DSE, CTTN, RANBP17, GPR183, DDIT4, RASGEF1B, CREG1, IL18RAP, HRH2, VAMP5, RGS7, C9orf72, DPYSL2, INSR, DENND5A, RORA, HMMR, C19orf38, COCH, CALHM6, AHR, BCL2, ID2, ADA2, SERINC5, MND1, TOP2A, CLEC1B, TTYH3, RPS4Y1, PPA1, RBBP8, FCGR3A, FGF18, SLC44A1, RNF144B, PPP4R4, SLC8A3, CLEC4E, LMO2, GSTO1, CLEC12A, ASGR2, MACROD2, WDFY2, PROC, APMAP, GAS7, NACC2, CA1, SYTL3, SAXO2, PCSK5, EGF, PRAG1, XKR4, NFKBIA, MYOF, C1orf54, YWHAH, NME1, CLSPN, CXCL2, SLC24A3, GUCY2C, MAP3K1, GLUL, NAAA, APBA2, C1orf21, TCF7L2, PTTG1, PKHD1L1, KLRC1, PALD1, GASK1B, TF, KLRB1, MAGI3, IL17RB, CCDC50, ARHGEF40, GALNT14, PRDM5, NPIPA3, FBXO43, C1orf162, C1QB, BOK, IL13RA1, CAPG, ADTRP, ITGB1, RBFOX2, RSPO2, IFITM1, NCR3, CD83, SAMD3, KIRREL3, BNC2, ITM2C, CDKN1A, ARHGAP26
Column: mmc3.xlsx-3-Classicalmonocy_vsNotSCs-Unnamed_1

Paper: PMC12629823 (part 1 of 10)
